Gene lists read by software from the paper's tables and supplementary files (Rummagene). Names were converted to human gene symbols, whatever the organism studied; row order is not kept.

Genes (43): ITGB3 STX1A APOL6 IMPA2 CENPW DLGAP5 PDLIM4 ANKRD37 VCAN NABP1 MANEA GEMIN2 ERN2 ERO1A CDKN3 ZNF385D H1-5 SAMHD1 SLC7A5 GBP2 PRC1 AK4 IL21R PTTG1 SPC24 PTK2B IQGAP3 SRGAP3 PFKFB4 TACC3 CDK1 CIT HMMR COL12A1 SERPINA1 GINS4 E2F7 RACGAP1 CDH11 CDCA3 SLIT1 SPAG5 RFX8
Column: 13287_2020_2040_MOESM3_ESM.xls-Significant_Correlation_D_vs_N-Target_GeneSymbol; 13287_2020_2040_MOESM3_ESM.xls-Significant_Correlation_D_vs_N-Unnamed_6
Caption: Our analysis identified a total of 78 core regulatory genes, including 47 mRNAs and **3**  Additional file 3

Paper: PMC7788840
